Paper: PMC5370119
Source: Rummagene, which extracts columns of genes from supplementary tables. Genes are given as human symbols even where the study used another organism, and not in the table's order.

Column: pone.0174461.s003.xlsx-Table_S1-Gene
Caption: methylated sites including 4275 hypermethylated sites and 2128 hypomethylated sites were identified in READ (**S1 Table**)  Total of 6403 differentially methylated sites were identified in READ.(XLSX)  Click here for additional data file
Genes (1838): AARD, ABCB1, ABCC1, ABCC12, ABCC3, ABHD12B, ABI3BP, ABLIM2, ACOT11, ACSS3, ACTA1, ADAM12, ADAM28, ADAMTS12, ADAMTS16, ADAMTS18, ADAMTS2, ADAMTS20, ADAMTS3, ADAMTS5, ADAMTSL2, ADAMTSL3, ADAP1, ADARB2, ADCY2, ADCY4, ADCY8, ADCY9, ADCYAP1, ADD2, ADGRA1, ADGRB1, ADHFE1, ADIG, ADRA1A, ADRB3, ADRM1, AEBP1, AFF1, AFF2, AFF3, AGAP1, AGBL4, AGRN, AGTR1, AGTR2, AHRR, AJAP1, AKNA, AKR1B1, AKR1D1, AKT3, ALDH1A3, ALK, ALKAL1, ALKAL2, ALPK3, ALX3, ALX4, AMER2, AMOTL1, AMPH, ANK1, ANK2, ANKFN1, ANKMY1, ANKRD10, ANKRD13B, ANKRD24, ANKRD29, ANKRD34C, ANKRD40CL, ANKS1B, ANO1, ANO2, ANO4, ANOS1, ANTXR1, ANXA2, ANXA2R, AP3B2, APBA2, APBB2, APC2, APCDD1L, AQP5, AR, ARC, ARHGAP20, ARHGAP22, ARHGAP6, ARHGEF4, ARHGEF6, ARID3C, ARID5B, ARL13B, ARL4A, ARL5C, ARL9, ARMC3, ARMCX2, ARMH1, ARMH4, ARNT2, ARPP21, ARRB1, ARRDC2, ASB18, ASCL4, ASF1A, ASGR1, ASIC2, ASPG, ASTN1, ATAD5, ATCAY, ATP10A, ATP2B2, ATP2B4, ATP8A2, ATP8B2, ATXN1, ATXN7, AUTS2, AVPR1A, AVPR2, AWAT2, B3GAT1, B4GALNT1, BARHL1, BARHL2, BARX1, BASP1, BCAN, BCAT1, BCKDK, BCL11B, BCOR, BDKRB1, BDNF, BEND4, BEST3, BHLHE23, BHLHE40, BICC1, BIK, BIRC2, BLVRA, BNC1, BNC2, BNIP3, BOLL, BOP1, BPI, BPIFA1, BPIFA3, BPIFB1, BPIFB2, BPIFB3, BPIFB4, BPIFB6, BRF2, BRINP2, BRINP3, BTBD16, BTBD17, BTBD19, BZW2, C10orf90, C11orf87, C12orf42, C14orf39, C1QL1, C1QL2, C1QL3, C1QL4, C2orf72, C2orf81, C3AR1, C4BPB, C8orf34, C8orf48, C9orf50, CA10, CACNA1A, CACNA1B, CACNA1C, CACNA1E, CACNA1H, CACNA2D3, CACNB1, CACNB2, CACNG5, CACNG8, CADM2, CADM3, CALCA, CALCB, CALD1, CALHM2, CALN1, CAMK1D, CAPN14, CAPN2, CAPN8, CAPSL, CARD14, CARD6, CARTPT, CASP8, CASR, CASZ1, CATSPERE, CBFA2T3, CBLN2, CBLN4, CBS, CC2D2A, CCDC106, CCDC150, CCDC169, CCDC181, CCDC61, CCDC81, CCK, CCL28, CCL5, CCNA1, CCNP, CCR2, CD1C, CD1D, CD1E, CD300E, CD34, CD38, CD40, CD8A, CDC14C, CDH11, CDH12, CDH13, CDH17, CDH18, CDH2, CDH22, CDH26, CDH3, CDH4, CDH8, CDK14, CDK2AP1, CDK6, CDKN2A, CDO1, CEACAM4, CEACAM6, CELF4, CELSR3, CFAP100, CFAP46, CFAP90, CHAT, CHD9, CHL1, CHODL, CHRDL1, CHRM2, CHRNA4, CHRNA6, CHRNB3, CHST10, CHST11, CHST2, CHST8, CIDEA, CIMIP1, CITED1, CKB, CLC, CLDN10, CLDN5, CLEC14A, CLEC2L, CLEC4G, CLGN, CLIC6, CLIP4, CLVS1, CLXN, CMKLR1, CMTM2, CMTM3, CNDP2, CNGA3, CNKSR2, CNMD, CNNM1, CNR1, CNRIP1, CNTN1, CNTN4, CNTN5, CNTNAP2, CNTNAP5, COL11A2, COL12A1, COL14A1, COL15A1, COL20A1, COL22A1, COL23A1, COL24A1, COL25A1, COL26A1, COL4A1, COL4A2, COL5A1, COL5A2, COL6A5, COL9A1, COPS7A, CPEB1, CPEB4, CPLX1, CPLX2, CPNE4, CPNE5, CPQ, CPT1A, CPXM1, CPXM2, CR1, CR1L, CREB3L2, CREB5, CRHBP, CRHR1, CRHR2, CRISPLD1, CRMP1, CRP, CRTAC1, CRYGA, CS, CSMD1, CSMD3, CST2, CST7, CSTA, CT45A6, CTBP2, CTNNA3, CTNNB1, CTNND2, CUBN, CUX2, CYP1B1, CYP26A1, CYP26B1, CYP26C1, CYP2B6, CYP2E1, CYP2F1, CYP7B1, CYRIA, CYTH2, CYYR1, DAAM2, DAB1, DAB2IP, DAPK1, DBNL, DBX1, DBX2, DCC, DCD, DCLK1, DCT, DCTN2, DCX, DDX21, DEFB119, DEFB121, DEFB124, DEFB125, DEMA1, DES, DGKG, DGKI, DHRS9, DHX36, DIDO1, DIP2C, DIPK2B, DKK2, DKK3, DLEU7, DLG2, DLGAP4, DLK1, DLX5, DMKN, DMRT1, DMRT3, DMRTA1, DMRTA2, DNAAF5, DNAH10, DNAH11, DNAH9, DNAJB13, DNAJC5B, DNASE1L2, DNER, DNTT, DOCK2, DOK5, DOK6, DPP10, DPP6, DPY19L2, DPYS, DPYSL4, DRD4, DRD5, DRGX, DSCAM, DTX1, DUSP6, DUSP9, DYNC1I1, DYNLT5, DYTN, EBF1, EBF2, EBI3, ECE2, ECEL1, ECRG4, EDIL3, EDNRB, EFCC1, EFEMP1, EFHD1, EFHD2, EFNA5, EFS, EGFLAM, EGR2, EGR4, EIF2AK1, EIF3G, ELAVL4, ELF1, ELFN1, ELL, ELMO1, ELOVL1, ELOVL4, EMILIN3, EML1, EMP2, EMX2, EN1, EN2, ENO1, ENTPD1, ENTREP2, EOMES, EPAS1, EPB41L4A, EPHA10, EPHA4, EPHA5, EPHA6, EPHA7, EPHX1, EPHX3, EPO, EPS8L1, ERBB4, ERC2, EREG, ERICH3, ESR1, ESRRG, ESX1, ESYT3, ETS1, EVC, EVC2, EVX1, EXD3, EXOC3L2, EYA4, F3, F7, FABP3, FAIM2, FAM107A, FAM107B, FAM135A, FAM135B, FAM162B, FAM163A, FAM168A, FAM171A1, FAM184B, FAM43A, FAM43B, FAM78B, FAT4, FBLIM1, FBN1, FBN2, FBXL7, FBXO39, FBXW11, FCRL3, FCRL4, FERD3L, FEZF1, FEZF2, FGF10, FGF12, FGF13, FGF14, FGF3, FGF4, FGF5, FGF8, FHL2, FIBIN, FIGLA, FIGN, FILIP1, FIP1L1, FLG2, FLI1, FLRT2, FLT3, FLT4, FNDC1, FNDC7, FOLH1, FOXC2, FOXD2, FOXD4, FOXE1, FOXF1, FOXF2, FOXG1, FOXI2, FOXJ2, FOXL1, FOXL2, FOXR2, FREM2, FREM3, FRMD4A, FRMD6, FRMPD4, FRRS1L, FSTL1, FSTL4, FUT9, FZD10, GABARAP, GABBR1, GABRA1, GABRA3, GABRA4, GABRA5, GABRA6, GABRB3, GABRG3, GABRQ, GAD1, GAD2, GADD45B, GALNT13, GALNT17, GALNTL6, GALR1, GALR2, GAPT, GAREM2, GARIN3, GAS1, GAS7, GATA2, GATA3, GATA4, GATA5, GC, GCM2, GCNT2, GCSAML, GDF6, GDF7, GDNF, GFI1, GFRA1, GFRA2, GFRA4, GHSR, GJB6, GJD2, GJD4, GLB1L3, GLI2, GLI3, GLRB, GLRX, GLT1D1, GLT6D1, GNAI1, GNAL, GNG4, GNG7, GNS, GP5, GPC3, GPC6, GPM6A, GPR101, GPR12, GPR158, GPR176, GPR25, GPR26, GPR83, GPR85, GPR88, GPRASP1, GPRC5B, GPT2, GPX5, GPX6, GRAP2, GREB1, GREB1L, GRIA2, GRIA4, GRID1, GRID2, GRIK1, GRIK2, GRIK3, GRIK4, GRIK5, GRIN2A, GRIN2C, GRIN2D, GRIP1, GRM1, GRM3, GRM7, GRP, GSC2, GSG1L, GSTM1, GSTM2, GSX1, GUCY1B1, GUCY2D, GULP1, GYPC, GZMA, H2BC18, H4C16, H4C6, HAND2, HAPLN1, HAPLN4, HBD, HBG1, HBG2, HBM, HCK, HCN1, HCRTR2, HDAC4, HDAC9, HECW1, HEPHL1, HES3, HHIP, HHIPL1, HHLA1, HIC1, HLA-DPA1, HLA-DPB1, HLA-DQA2, HLA-DQB2, HLA-DRB1, HLA-G, HLX, HMGA2, HMGCLL1, HMX2, HMX3, HNF4A, HOXA2, HOXA3, HOXA5, HOXA6, HOXA7, HOXB13, HOXB2, HOXB9, HOXC11, HOXC13, HOXC9, HOXD1, HPCAL4, HPSE2, HRK, HRNR, HS3ST2, HS3ST3A1, HS3ST4, HSF4, HTR1A, HTR1B, HTR1E, HTR2C, HTR3D, HTRA3, IDO1, IDO2, IGDCC4, IGF2R, IGFBP3, IGFL1, IGFL2, IGLON5, IGSF9B, IKZF1, IL10RA, IL12B, IL12RB1, IL17REL, IL18RAP, IL1RAPL2, IL20RA, IL21R, IL22, IL31RA, IMMT, IMPG1, INA, INAVA, INPP5A, INPP5D, INSC, IQGAP1, IQSEC1, IQSEC3, IRAG1, IRAK3, IRF2, IRF4, IRS2, IRS4, IRX1, IRX2, IRX4, IRX5, IRX6, ISCA1, ITGA4, ITGA8, ITGAM, ITGBL1, ITIH5, ITK, ITPKB, IVL, IVNS1ABP, IZUMO1, JAKMIP3, JAML, JCAD, JPH3, JPH4, KAT6A, KAT8, KAZALD1, KCMF1, KCNA1, KCNA3, KCNA4, KCNA5, KCNA6, KCNAB1, KCNB2, KCNC2, KCND3, KCNG1, KCNH5, KCNH7, KCNIP1, KCNIP4, KCNJ3, KCNK12, KCNK2, KCNK7, KCNK9, KCNN2, KCNN3, KCNQ1, KCNQ2, KCNQ4, KCNQ5, KCNT1, KCNT2, KCP, KCTD8, KDM2B, KDR, KEL, KHDC4, KHDRBS2, KIAA1217, KIF13A, KIF19, KIF1B, KIF21B, KIF3B, KIFC3, KIR2DL3, KIR2DL4, KIRREL3, KITLG, KLF5, KLF6, KLF9, KLHDC7B, KLHL21, KLHL29, KLHL35, KLK9, KNDC1, KPRP, KRABD3, KRT1, KRT16, KRT24, KRT7, KRT72, KRTAP13-3, KRTAP13-4, KRTAP24-1, KRTAP27-1, KRTAP4-7, KSR2, L3MBTL1, LAG3, LAIR1, LALBA, LAMA1, LAMA2, LAYN, LBX2, LCE1D, LCE2A, LCE2B, LCE3D, LCE3E, LCP2, LDB2, LDOC1, LEPR, LGI1, LHFPL1, LHFPL2, LHFPL3, LHFPL6, LHX3, LHX4, LHX5, LHX6, LHX8, LHX9, LIFR, LILRA4, LILRB4, LIMK2, LIN28A, LMBRD1, LMNTD1, LMO2, LMO3, LMX1A, LONRF2, LOXHD1, LPIN1, LRAT, LRCH2, LRFN5, LRMDA, LRP1B, LRRC3B, LRRC4C, LSP1, LTBP1, LUM, LUZP1, LUZP2, LVRN, LYPD1, LYPLA2, MACROD1, MAFB, MAG, MAGEA8, MAGEB3, MAGEC3, MAGEE2, MAGI2, MAL, MAL2, MAML3, MAMLD1, MAP10, MAP2K2, MAP3K5, MAP9, MAPK8IP1, MARCHF1, MARCHF11, MARCHF4, MARCKS, MAS1L, MAST4, MC3R, MCEMP1, MCF2, MCU, MDFI, MDGA1, MDGA2, MEDAG, MEF2C, MEGF11, MEIOB, MEIOC, MEIS2, MEOX2, METTL24, MFN2, MGARP, MGAT3, MGAT5B, MIB2, MICU3, MINAR1, MINDY4, MITF, MKX, MLC1, MMD2, MMP10, MMP16, MMP20, MMP23B, MMP28, MOG, MOGAT1, MOGAT3, MORN1, MOS, MPPED2, MROH9, MRPL44, MS4A4A, MSC, MSMB, MSRA, MSX1, MTIF3, MTMR7, MTRFR, MUC7, MVP, MXRA5, MYC, MYH14, MYH2, MYL6, MYL7, MYO1B, MYO3A, MYO9B, MYOD1, MYOT, MYT1, MYT1L, NACC2, NALCN, NALF1, NALF2, NAV2, NBEA, NCAM1, NCAN, NCKAP5, NCOA4, NDUFAF1, NECAB1, NEDD1, NEFL, NELL1, NETO1, NEU4, NEURL4, NEUROD1, NEUROD6, NEUROG1, NEUROG3, NEXMIF, NFAT5, NFE2L3, NFIL3, NFKBID, NGB, NGF, NHSL1, NHSL2, NHSL3, NKAIN2, NKX2-1, NKX2-2, NKX2-3, NKX2-4, NKX2-5, NKX2-6, NKX3-2, NKX6-1, NKX6-2, NLGN1, NLGN4X, NLK, NLRC3, NMBR, NMNAT2, NODAL, NOLC1, NOS1, NOTCH4, NOVA1, NOVA2, NOX1, NOX4, NPAS4, NPBWR1, NPFFR1, NPFFR2, NPR3, NPS, NPTX2, NPY, NPY2R, NR0B1, NR1I3, NR2E1, NR3C1, NR5A2, NRCAM, NREP, NRG1, NRG2, NRG3, NRIP1, NRK, NRN1, NRP2, NRXN1, NRXN2, NRXN3, NTM, NTN1, NTN4, NTRK3, NTSR1, NUDT10, NXN, NXPH1, NXPH2, NYX, OAZ1, OC90, OCA2, OCM, OCSTAMP, ODAPH, OLFM4, OLIG2, OLIG3, ONECUT1, ONECUT2, OPCML, OPLAH, OPRK1, OPRL1, OPRM1, OR10A2, OR14J1, OR1C1, OR1L3, OR2C1, OR2C3, OR2T27, OR2W1, OR4A15, OR4C46, OR4D2, OR51B4, OR51L1, OR52E8, OR52L1, OR52N2, OR5A1, OR5AS1, OR5D16, OR5H15, OR5L1, OR5P3, OR6C74, OR6Y1, OR7A17, OR7D4, OR7G3, OR8D2, OR8H1, OR8J3, OR8K1, OR8U8, OSBPL3, OSR2, OTP, OTX1, OTX2, P2RX2, P2RY10, PABPC4L, PAGE3, PAK3, PAK5, PALLD, PAPPA2, PAQR9, PARD6B, PARVG, PATE1, PATE3, PATE4, PAX1, PAX3, PAX5, PAX6, PAX7, PAX9, PCBP1, PCCA, PCDH10, PCDH11X, PCDH17, PCDH19, PCDH7, PCDH8, PCDH9, PCDHB1, PCDHB15, PCDHB4, PCDHB6, PCK1, PCLO, PCMT1, PCNX2, PCSK1N, PCSK2, PDE10A, PDE1A, PDE1C, PDE4B, PDE4D, PDE7B, PDE8B, PDGFC, PDGFD, PDGFRA, PDLIM4, PDLIM7, PDPN, PDRG1, PDX1, PDZD2, PDZRN4, PENK, PERM1, PEX5L, PFKP, PFN2, PGK2, PGLYRP1, PGLYRP2, PHACTR1, PHACTR3, PHLDB2, PHOX2A, PHOX2B, PHYHIP, PI15, PIEZO2, PIF1, PIGL, PIK3CG, PIK3R5, PIP5K1A, PIP5K1C, PIPOX, PITPNM3, PITX1, PITX2, PITX3, PIWIL1, PKD1L1, PKD1L2, PKHD1, PKLR, PKNOX2, PLAAT4, PLCH2, PLD1, PLD5, PLEC, PLEKHA7, PLEKHN1, PLPPR4, PLPPR5, PLS3, PMEPA1, PNMA8A, PNPLA5, POLK, POSTN, POU3F1, POU3F3, POU4F1, POU4F2, POU4F3, PPARG, PPDPFL, PPFIA4, PPIB, PPM1L, PPP1R13L, PPP1R14A, PPP1R16B, PPP1R17, PPP1R2, PPP2R2B, PPP2R2C, PPP2R5C, PRDM12, PRDM13, PRDM14, PRDM16, PRDM5, PRDM6, PRDM8, PRELID3B, PREX1, PREX2, PRG2, PRIMA1, PRKAG2, PRKAR1B, PRKCB, PRKN, PRND, PROCA1, PRR32, PRRG3, PSD, PTCHD1, PTF1A, PTGER3, PTGER4, PTGFR, PTH2R, PTP4A1, PTPN5, PTPRC, PTPRF, PTPRG, PTPRJ, PTPRN2, PTPRQ, PTPRR, PTPRT, PTPRZ1, PWWP3B, PXDN, PXN, PYHIN1, QRFPR, QTGAL, RAB17, RAB27A, RAB32, RAB34, RAB6C, RADIL, RAET1E, RALYL, RAMP3, RAP1GAP2, RAPGEF4, RASGEF1A, RASGEF1C, RASGRF1, RASGRP3, RASSF2, RAX, RBFOX1, RBFOX3, RBM24, RBM38, RBM5, RBMS3, RBMXL2, RCCD1, REG3A, RELN, RERG, RESP18, RFTN1, RFX1, RFX4, RGMA, RGN, RGS20, RGS22, RHOB, RHOF, RIMBP2, RIMS1, RIMS2, RIMS4, RIPPLY2, RIPPLY3, RNASE9, RNF144A, RNF150, RNF175, RNF207, RNF220, RNH1, ROBO1, ROBO3, ROR1, RORA, RORB, RPS15A, RPS6KA2, RPTOR, RRBP1, RSPO1, RSPO2, RSPO3, RUBCN, RUMY2, RUNX1T1, RUNX3, RXFP3, RXRG, RYR2, RYR3, S100A7A, S100P, SAA2, SAA4, SAAL1, SALL1, SALL3, SAMSN1, SAT1, SBF2, SCARF2, SCEL, SCGB2A2, SCGB3A1, SCHIP1, SCN10A, SCN9A, SCOC, SCRT2, SCTR, SDC2, SDK1, SDR16C5, SEC31B, SECTM1, SELENOV, SELENOW, SELL, SEMA3E, SEMG1, SEPTIN9, SERTM1, SFMBT2, SFRP1, SFRP2, SGCD, SGK1, SH2D1A, SH2D4B, SH3BP4, SH3GL3, SH3RF2, SHANK2, SHISA2, SHISA7, SHISAL2B, SHTN1, SIGLEC7, SIM1, SIM2, SIRPB1, SIX1, SIX2, SIX3, SIX6, SKOR1, SLC10A4, SLC12A1, SLC12A5, SLC12A9, SLC13A5, SLC16A12, SLC16A7, SLC17A2, SLC17A9, SLC18A1, SLC22A15, SLC22A17, SLC22A6, SLC24A4, SLC24A5, SLC25A3, SLC26A9, SLC27A6, SLC29A4, SLC2A1, SLC30A8, SLC32A1, SLC35D3, SLC35F1, SLC35F3, SLC36A2, SLC39A11, SLC39A2, SLC40A1, SLC43A3, SLC46A2, SLC49A3, SLC4A11, SLC5A7, SLC6A1, SLC6A11, SLC6A15, SLC6A17, SLC6A19, SLC6A2, SLC6A20, SLC6A3, SLC6A5, SLC6A6, SLC7A14, SLC8A1, SLC8A3, SLCO1A2, SLCO3A1, SLCO5A1, SLFN12L, SLIT2, SLIT3, SLITRK1, SLITRK2, SLITRK4, SLITRK5, SMAD3, SMAD6, SMCO4, SNAP25, SNAP91, SNCA, SND1, SNTB2, SNTG2, SNX30, SNX32, SOCS3, SORCS1, SORCS2, SORCS3, SOX1, SOX11, SOX17, SOX18, SOX21, SOX3, SOX5, SOX7, SPACA7, SPAG16, SPAG6, SPANXN1, SPANXN5, SPART, SPEF2, SPEG, SPHKAP, SPMIP7, SPMIP8, SPOCK1, SPOCK2, SPRR2B, SPRR2G, SPSB4, SPTA1, SPTBN4, SPTBN5, SQLE, SRC, SRGAP3, SRPK2, SRRM4, SSBP4, SST, ST3GAL6, ST6GALNAC5, ST8SIA5, STAC2, STARD13, STARD8, STAT1, STK31, STK32B, STK38L, STOX1, STOX2, SUGCT, SULF1, SULT4A1, SUN1, SUN5, SUSD4, SUSD5, SV2B, SVIL, SYCE1, SYCN, SYCP2L, SYN2, SYN3, SYNDIG1, SYNE1, SYNGR3, SYNPO, SYNPR, SYT1, SYT14, SYT6, SYT7, SYT9, TAC1, TAC3, TACC2, TACR1, TAFA1, TAFA2, TAFA4, TAFA5, TAGAP, TAMALIN, TAP2, TAS2R38, TAS2R40, TBCD, TBCEL, TBR1, TBX1, TBX15, TBX18, TBX20, TBX5, TBXT, TCAF1, TCEA2, TCEAL2, TCEAL6, TCERG1L, TCF15, TCF7, TCF7L1, TCL1A, TCN1, TCP10L, TDRP, TEKT1, TEKT5, TENM2, TENM4, TENT5A, TESMIN, TET1, TEX29, TFAP2A, TFAP2B, TFAP2D, TFAP2E, TFPI2, TGFB2, TGFBI, TGFBR2, THBD, THBS1, THBS4, THEM5, THSD4, THSD7A, THSD7B, THY1, TIMP2, TLCD3B, TLK1, TLL1, TLR1, TLR6, TLX1, TLX2, TLX3, TM6SF1, TM9SF4, TMCO5A, TMEFF2, TMEM108, TMEM130, TMEM132B, TMEM132C, TMEM132D, TMEM132E, TMEM145, TMEM175, TMEM196, TMEM215, TMEM217, TMEM233, TMEM240, TMEM25, TMEM255A, TMEM26, TMEM273, TMTC1, TNC, TNFRSF1B, TNFRSF8, TNFSF11, TNFSF4, TNNI3K, TNNT3, TNPO2, TNR, TNXB, TOX2, TPBG, TPSD1, TRAP1, TRDN, TRH, TRHDE, TRIB2, TRIM15, TRIM17, TRIM31, TRIM55, TRIM67, TRIM71, TRIM8, TRIM9, TRO, TRPC4, TRPC6, TRPM4, TRPM8, TRPS1, TSLP, TSPAN11, TSPAN18, TSPEAR, TTLL1, TTLL8, TTYH1, TUB, TUBB, TUSC3, TWIST1, TXNRD2, TYR, UBAC2, UBD, UBE2N, UBQLN3, UCN, ULBP1, UMOD, UNC13A, UNC13C, UNC5B, UNC5C, UNC5CL, UNC5D, UNC79, UNC80, UNCX, UNK, USH2A, USP29, USP44, USP6NL, UTF1, VAT1L, VAV3, VAX1, VCAM1, VCAN, VEGFC, VEPH1, VGF, VGLL2, VIPR2, VPS13D, VPS35L, VSTM2A, VSTM2B, VSTM4, VSX1, VSX2, VWA3B, VWA5B1, VWC2, VWC2L, WDR36, WDR49, WDR86, WDR90, WFDC6, WHRN, WIF1, WIPF1, WLS, WNK3, WNT10A, WNT16, WNT2, WNT3, WNT7A, WRAP73, WSCD2, WT1, WTIP, XIRP1, XKR4, XYLT1, YPEL4, YTHDF2, ZBTB38, ZCCHC14, ZDHHC15, ZDHHC22, ZEB2, ZFHX4, ZFP41, ZFP42, ZFP64, ZFPM2, ZFR2, ZIC1, ZIC3, ZIC4, ZIC5, ZIK1, ZNF132, ZNF134, ZNF135, ZNF148, ZNF229, ZNF257, ZNF331, ZNF334, ZNF385B, ZNF385D, ZNF394, ZNF418, ZNF454, ZNF471, ZNF492, ZNF518A, ZNF518B, ZNF532, ZNF536, ZNF549, ZNF560, ZNF572, ZNF578, ZNF582, ZNF608, ZNF625, ZNF667, ZNF671, ZNF677, ZNF727, ZNF804A, ZNF804B, ZNF814, ZNF85, ZNF880, ZNF98, ZSCAN23, ZSWIM1, ZSWIM2, ZSWIM6, ZUP1

Column: pone.0174461.s005.xlsx-Table_S3-Genes
Caption: dysregulated genes with hypomethylated CpG sites were identified in READ as Fig 4 shown (**S3 Table**)  50 DEmRNAs with dysregulated expression and aberrant methylation CpG islands were identified in READ.(XLSX)  Click here for additional data file
Genes (50): BEND4, CBLN2, CHL1, CLIP4, CLXN, CNGA3, CPXM2, DCLK1, ELAVL4, FOXF2, GALNT13, GDNF, GFRA1, GNAO1, GPRASP1, GRIA4, GRIN2D, HAND2, IGF2, INA, KCNQ5, LONRF2, LRFN5, NBEA, NLGN4X, ONECUT2, OTX1, PDE4D, PDPN, PDX1, PDZRN4, RELN, RSPO2, SFRP1, SHISA2, SIM2, SLC16A12, SLC8A1, SLIT3, SMIM43, SORCS1, STOX2, SYN3, TBX15, TLL1, TMEM108, TMTC1, UNC5C, VIPR2, WNT2

Column: pone.0174461.s004.xlsx-Table_S2-Genes
Caption: located in 555 hypermethylated and 6 hypomethylation CpG islands, associated with 446 annotated genes (**S2 Table**)  6403 differentially methylated sites were located in 561 aberrant methylation CpG islands, associated with 446 annotated genes.(XLSX)  Click here for additional data file
Genes (357): ACSS3, ACTA1, ADAMTS16, ADAMTS2, ADAMTS5, ADCY8, ADCYAP1, ADHFE1, ADRA1A, AGRN, ALDH1A3, ALX3, ALX4, AMPH, ANK1, APBB2, APCDD1L, AQP5, ARHGEF4, BARHL2, BDNF, BEND4, BHLHE23, BNC1, BOLL, C14orf39, C1QL2, C9orf50, CA10, CACNA1A, CALN1, CBLN2, CCDC169, CCDC181, CCL28, CCNA1, CD34, CD8A, CDH4, CDO1, CFAP100, CHAT, CHL1, CHRM2, CHST10, CHST2, CHST8, CIDEA, CLDN10, CLIC6, CLIP4, CLXN, CMTM3, CNGA3, CNKSR2, CNMD, CNNM1, CNRIP1, CNTNAP2, COL23A1, COL25A1, COL26A1, CPLX1, CPXM2, CR1L, CRHR2, CRISPLD1, CYP1B1, DAB1, DAB2IP, DCC, DCLK1, DGKG, DKK2, DLX5, DMRTA2, DOK5, DOK6, DPP10, DPY19L2, DPYS, DRD4, EDNRB, EFCC1, EFEMP1, ELAVL4, ELMO1, EN1, EOMES, EPHA5, EPHA6, EPHX3, ESR1, ESRRG, ESX1, EVC, EYA4, FAM184B, FAT4, FBLIM1, FBN1, FBN2, FBXO39, FEZF2, FGF12, FGF14, FIGLA, FIGN, FLI1, FLRT2, FOXC2, FOXF2, FOXG1, FOXI2, FREM3, GAD2, GALNT13, GALNTL6, GALR1, GATA2, GATA5, GDF6, GDNF, GFRA1, GHSR, GLRB, GNAL, GPC6, GPRASP1, GRIA2, GRIA4, GRID2, GRIN2D, GSC2, GUCY1B1, HLA-DPB1, HLA-G, HOXA2, HOXA5, HOXC9, HPSE2, HS3ST2, HS3ST4, HTR1A, HTR1E, IGFBP3, IGLON5, INA, INPP5D, IRF4, IRS4, IRX1, IRX2, IRX4, ITGA4, ITGA8, KCNA3, KCNA6, KCNG1, KCNIP4, KCNQ5, KDM2B, KDR, KHDRBS2, KIAA1217, KIF13A, KLF6, LAMA1, LAYN, LHX5, LONRF2, LRFN5, LRRC3B, LVRN, MACROD1, MAFB, MAGI2, MARCHF11, MDFI, MEIOB, MIB2, MKX, MSC, MTMR7, MYO3A, NALCN, NALF1, NELL1, NGB, NHSL3, NKX2-1, NKX3-2, NLGN4X, NMBR, NOS1, NPBWR1, NPY, NR0B1, NR2E1, NR5A2, NRG1, NRG3, NRN1, NTM, NUDT10, NXPH1, NXPH2, OLIG2, ONECUT1, ONECUT2, OPRK1, OSR2, OTP, OTX1, OTX2, PAX1, PAX6, PAX7, PAX9, PCDH7, PDE10A, PDE4D, PDPN, PDX1, PDZRN4, PGLYRP2, PHACTR3, PHOX2A, PIEZO2, PIF1, PITX1, PITX2, PLD5, PLPPR5, PNPLA5, PPP1R16B, PRDM14, PREX2, PTF1A, PTPN5, PTPRN2, PTPRT, PXDN, QRFPR, QTGAL, RALYL, RASGRF1, RELN, RFX4, RGS20, RGS22, RIMS2, RNF220, RNH1, RSPO2, RUMY2, RUNX3, RYR2, SALL1, SALL3, SCGB3A1, SCTR, SEC31B, SFMBT2, SFRP1, SFRP2, SHISA2, SHISAL2B, SIM1, SIM2, SIX3, SIX6, SKOR1, SLC13A5, SLC16A12, SLC27A6, SLC32A1, SLC5A7, SLC6A15, SLC6A2, SLC8A1, SLIT2, SLIT3, SLITRK4, SLITRK5, SNAP91, SORCS1, SORCS3, SOX11, SOX17, SOX21, SPAG6, SPART, SPOCK1, SPTBN4, SSBP4, ST6GALNAC5, STAC2, STK32B, STOX2, SUSD5, SYN3, SYNDIG1, TAFA4, TAFA5, TBX15, TBX18, TBX20, TBX5, TBXT, TCAF1, TFAP2A, TFPI2, THBD, TLL1, TLX1, TLX2, TLX3, TM6SF1, TMEM108, TMEM132C, TMEM196, TMTC1, TNXB, TRH, TRPC4, TRPC6, TUSC3, TWIST1, UNC5C, UNC5D, USP44, VEGFC, VIPR2, VSX1, VSX2, WDR86, WNT2, WT1, ZEB2, ZFP42, ZFP64, ZIC1, ZIC4, ZIC5, ZNF135, ZNF331, ZNF334, ZNF418, ZNF454, ZNF492, ZNF667, ZNF671, ZNF677, ZNF804A, ZNF814, ZSWIM2
